Paper: PMC10041717
Gene lists read by software from the paper's tables and supplementary files (Rummagene). Names were converted to human gene symbols, whatever the organism studied; row order is not kept.

Column: 12885_2023_Article_10741.nxml--Gene
Caption: on the study criteria, 64 genes were identified as strongly related to SAAL1 (Table **5**)  SAAL1-associated genesDSCC1MELKPSMA1RAD51AP1VRK1E2F7SPDL1PTTG1CCNB2NCAPHEIF3MGINS2CKAP2LMNB1KIFC1BUB1MCM8SPC25HASPINKIF20ARRM1WDHD1SGO2KIF18AFBXO5MCM4KIF15SGO1GINS1PARPBPCCNB1BUB1B
Genes (32): POLA2, PRIM1, E2F8, CHEK1, TTK, CDCA2, PSMC3IP, DEPDC1B, CENPK, DDIAS, FANCG, CCDC34, DLGAP5, CENPH, TPX2, HJURP, RFC5, SKA1, NDC80, FEN1, GTSE1, SPC24, FAM111B, FANCI, RFC4, CDC25C, POLE2, MCM6, PRR11, RNASEH2A, CDCA5, NCAPG

Column: 12885_2023_Article_10741.nxml--Gene_1
Genes (32): MELK, PARPBP, HASPIN, RRM1, GINS2, KIF20A, CKAP2, PTTG1, SPC25, FBXO5, E2F7, LMNB1, BUB1, BUB1B, DSCC1, MCM8, KIFC1, SGO2, KIF18A, CCNB1, MCM4, KIF15, SPDL1, WDHD1, RAD51AP1, GINS1, VRK1, CCNB2, NCAPH, SGO1, PSMA1, EIF3M
